Paper: PMC8707392
Gene lists read by software from the paper's tables and supplementary files (Rummagene). Names were converted to human gene symbols, whatever the organism studied; row order is not kept.

Column: vetsci-08-00307.nxml--Protein
Caption: with Mayer’s hematoxylin (ScyTek Laboratories, Logan, UT, USA). The immunohistochemistry results are listed in **Table 1**  Immunohistochemical analysis of mixed-type osteosarcomaVimentinPan-cytokeratinRANKLCRLRCollagen 2S100α-SMACD34Ki-67FGF-2RUNX2EzrinSOX9COX-2VEGFIGF2
Genes (9): FGF2 PTGS2 CD34 VEGFA IGF2 RUNX2 SOX9 CALCRL TNFSF11
